Paper: PMC2903526
Gene lists read by software from the paper's tables and supplementary files (Rummagene). Names were converted to human gene symbols, whatever the organism studied; row order is not kept.

Column: 1471-2407-10-250.nxml--Gene_Name
Caption: In previous studies, we used the HG U**1**  Genes differentially expressed in at least four out of the seven MTX-resistant cell lines studiedAKR1C2AKR1C3ALDH3A1ATG10CRIP2CSRP2CYP1B1DHFRDHFRL1DKK1ELL2EPAS1EPB41L4AFAM46AFGFR3FLJ10357HOMER1KLK5LOC92270MLLT11MSH3PECIPSMD11RGS2RPS23S100A2S100A4SLC2A13SLC6A6SMARCA1SSBP2STXBP6THBS4UGT1A6VIMZCCHC9ZFYVE16
Genes (35): ALDH3A1 UGT1A6 ZCCHC9 ELL2 FGFR3 EPAS1 MLLT11 STXBP6 PSMD11 CSRP2 ZFYVE16 CRIP2 SSBP2 CYP1B1 S100A2 DHFR2 VIM AKR1C3 SMARCA1 AKR1C2 ECI2 KLK5 RPS23 RGS2 THBS4 S100A4 DHFR ATG10 MSH3 DKK1 EPB41L4A HOMER1 SLC6A6 SLC2A13 TENT5A
